Paper: PMC8578564
Gene lists read by software from the paper's tables and supplementary files (Rummagene). Names were converted to human gene symbols, whatever the organism studied; row order is not kept.

Column: 41598_2021_1334_MOESM1_ESM.xlsx-ProteinGroups-Gene_names
Caption: proteomics. In total, we identified 558 human proteins in the EV isolates (Supplementary File **1**)  Supplementary Information 1
Genes (486): A1BG A2M ABCA2 ABI3BP ACTB ACTBL2 ACTG1 ACTN1 ACTN4 ACTR3 ADAMTS13 ADD1 ADD2 ADIPOQ AFM AGT AHSG ALAD ALB ALDH1A1 ALDOA AMBP ANG ANK1 ANPEP ANXA1 ANXA5 APCS APEH APMAP APOA1 APOA2 APOA4 APOA5 APOB APOC1 APOC2 APOC3 APOC4 APOD APOE APOF APOH APOL1 APOM APP AQP1 ARHGDIA ARHGDIB ARL6IP5 ARPC1B ARPC3 ARPC4 ARPC5 ATP2A3 ATP5F1A ATP5F1B ATRN AZGP1 B2M BASP1 BCHE BIN2 BLVRB BPGM C16orf54 C1QA C1QB C1QBP C1QC C1R C1S C1orf56 C3 C4A C4B C4BPA C4BPB C5 C6 C7 C8B C8G C9 CA1 CA2 CA4 CALD1 CALML5 CALR CALU CAMP CANX CAP1 CAPNS1 CAPZA1 CAPZA2 CAPZB CASP14 CAST CAT CAVIN2 CCDC110 CCDC40 CCS CCT4 CCT6A CCT8 CD226 CD36 CD44 CD47 CD5L CD81 CD84 CD9 CDC42 CDH1 CDH5 CELSR2 CEP290 CFB CFD CFH CFHR1 CFHR4 CFI CFL1 CFP CHMP4A CLEC3B CLIC1 CLTC CLU CNDP1 COL1A1 COL1A2 COL6A1 COL6A2 COL6A3 COLEC11 COMP CORO1A CORO1C COTL1 CP CPN1 CPN2 CRIP2 CRP CRTAC1 CSRP1 CTTN DBH DBN1 DCD DCTN2 DIAPH1 DMTN DNM1L DPP4 DSG1 DSP EEF1B2 EHD1 EHD3 EIF5A ELF3 ENDOD1 ENO1 EPB41 EPB42 ESYT1 F11 F11R F12 F13A1 F13B F2 F5 F8 FABP5 FBLN1 FCGBP FCGR3A FCN1 FCN2 FCN3 FERMT3 FGA FGB FGG FLG FLG2 FLNA FLOT1 FLOT2 FN1 G6PD GAPDH GC GDF5 GLIPR2 GNAI2 GNAQ GNB1 GP1BA GP1BB GP2 GP5 GP6 GP9 GPI GPLD1 GPX1 GSN GSTO1 GSTP1 GYPA GYPC HBA1 HBB HBD HEG1 HGFAC HLA-A HLA-B HLA-C HLA-DRA HMCN1 HP HPR HPRT1 HPSE HPX HRG HSP90AA1 HSP90AB1 HSP90B1 HSPA12B HSPA5 HSPA6 HSPA8 HSPB1 HSPD1 HSPE1 ICAM2 ICAM3 IDH2 IGF2 IGFALS IGL ILK IQGAP2 ITGA2 ITGA2B ITGA6 ITGB1 ITGB2 ITGB3 ITGB6 ITIH1 ITIH2 ITIH3 ITIH4 JCHAIN JUP KCTD12 KLKB1 KNG1 KRT1 KRT10 KRT14 KRT16 KRT17 KRT2 KRT5 KRT78 KRT82 KRT85 KRT9 LAMA2 LAMB1 LAMC1 LASP1 LBP LCAT LCP1 LDHA LDHB LDLR LGALS1 LGALS3BP LGALSL LIMS1 LPA LRG1 LRR1 LST1 LTB4R LTBP1 LTF LUM LYZ MAPRE2 MARCO MASP1 MASP2 MBL2 MME MMRN1 MPO MPP1 MSN MSR1 MTPN MUC1 MUC2 MUC5B MYH14 MYH9 MYL6 MYL9 NAP1L1 NEDD8 NHERF1 NHERF2 NID1 NPEPPS NUCB1 OIT3 OPTN ORM1 ORM2 OSTF1 P4HB PAFAH1B2 PARK7 PARVB PCYOX1 PDCD6IP PDIA3 PDIA6 PDLIM1 PECAM1 PF4 PF4V1 PFN1 PGD PGK1 PGLYRP2 PIGR PIP PIP4K2A PKM PLA2G7 PLEK PLG PLTP PM20D1 PNP PODXL PON1 POSTN PPBP PPIA PPIB PPP1CA PPP2R1A PRDX1 PRDX2 PRDX5 PRDX6 PRG4 PRH1 PROS1 PRR4 PSMA5 PSMA6 PSMA7 PSME2 PTPRC PTPRJ PZP RAB10 RAB14 RAB27B RAB7A RAP2B RBP4 RELN RGCC RPS14 RSU1 S100A7 S100A8 S100A9 SAA1 SAA2 SAA4 SDCBP SELENOP SELPLG SERPINA1 SERPINA10 SERPINA3 SERPINB1 SERPINC1 SERPIND1 SERPINF1 SERPINF2 SERPING1 SFN SFTPB SFTPD SFXN2 SH3BGRL SH3BGRL3 SHBG SHH SIGLEC16 SLC2A1 SLC4A1 SMR3B SNAP23 SNCA SOD1 SOD2 SPARC SPN SPTA1 SPTB SPTBN2 SRGN SSC5D STIP1 STOM STX11 SVEP1 TAGLN2 TALDO1 TDRD10 TF TFRC TGFBI THBS1 THBS4 TLN1 TMOD1 TMOD3 TMSB10 TMSB4X TNC TPI1 TPM1 TPM2 TPM3 TPM4 TREML1 TTR TUBA4A TUBB TUBB1 TWF2 TXN TYMP UBA1 UBE2L3 VASP VCAN VCL VCP VNN1 VTN VWF WAS WDR1 WDR48 WDR81 YWHAB YWHAE YWHAG YWHAH YWHAQ YWHAZ ZYX

Column: 41598_2021_1334_MOESM1_ESM.xlsx-Perseus_ALL-Gene_names
Caption: proteomics. In total, we identified 558 human proteins in the EV isolates (Supplementary File **1**)  Supplementary Information 1
Genes (279): A1BG A2M ACTB ACTG1 ACTN1 ADAMTS13 ADD1 AFM AGT AHSG ALAD ALB ALDOA AMBP ANK1 ANPEP APCS APMAP APOA1 APOA2 APOA4 APOB APOC1 APOC2 APOC3 APOC4 APOD APOE APOF APOH APOL1 APOM ARHGDIB ARPC3 ARPC4 ATP2A3 ATP5F1B ATRN AZGP1 B2M BASP1 BIN2 C1QA C1QB C1QC C1R C1S C3 C4A C4B C4BPA C4BPB C5 C7 C9 CA1 CA2 CALD1 CALR CAMP CANX CAP1 CAPZA1 CAPZA2 CAT CAVIN2 CD36 CD44 CD47 CD5L CD9 CDH1 CELSR2 CEP290 CFB CFH CFL1 CFP CHMP4A CLEC3B CLIC1 CLTC CLU CNDP1 COL1A1 COL6A1 COL6A3 COLEC11 CORO1A CORO1C CP CPN2 CRTAC1 CTTN DCD EEF1B2 ENO1 EPB41 EPB42 ESYT1 F11 F12 F13A1 F13B F2 F5 F8 FBLN1 FCGBP FCN2 FCN3 FERMT3 FGA FGB FGG FLNA FN1 GAPDH GC GDF5 GNAI2 GNAQ GP1BA GP1BB GP5 GP9 GPLD1 GSN GSTO1 GYPA HBA1 HBB HBD HEG1 HLA-A HLA-B HP HPR HPX HRG HSP90AA1 HSP90B1 HSPA12B HSPA5 HSPA6 HSPA8 HSPB1 IGFALS IGL ILK ITGA2 ITGA2B ITGA6 ITGB1 ITGB3 ITGB6 ITIH1 ITIH2 ITIH4 JCHAIN KLKB1 KNG1 KRT1 KRT10 KRT5 KRT9 LBP LCAT LDHB LGALS3BP LPA LRG1 LRR1 LTBP1 LUM MASP1 MBL2 MMRN1 MSN MUC5B MYH9 MYL6 MYL9 NHERF1 NUCB1 OIT3 ORM1 ORM2 P4HB PARVB PCYOX1 PDIA3 PDIA6 PDLIM1 PECAM1 PF4 PFN1 PGK1 PGLYRP2 PIGR PKM PLA2G7 PLEK PLG PLTP PODXL PON1 PPBP PPIA PRDX2 PRDX6 PRG4 PROS1 PTPRC PZP RAB10 RAB27B RAB7A RBP4 RELN RGCC RPS14 RSU1 S100A9 SAA1 SAA4 SDCBP SELENOP SERPINA1 SERPINA10 SERPINA3 SERPINC1 SERPIND1 SERPINF2 SERPING1 SH3BGRL3 SHBG SIGLEC16 SLC2A1 SLC4A1 SNCA SOD2 SPN SPTA1 SPTB SRGN SSC5D STOM SVEP1 TAGLN2 TBXT TF TFRC THBS1 TLN1 TMOD1 TMSB4X TNC TPI1 TPM1 TPM3 TPM4 TREML1 TTR TUBA4A TUBB TUBB1 VCL VCP VTN VWF WDR1 WDR48 YWHAB YWHAE YWHAG YWHAH YWHAZ ZYX

Column: 41598_2021_1334_MOESM1_ESM.xlsx-Filtered_IDs_vs_Vesiclepedia-All_identifications_in_MaxQuant_filtered
Caption: proteomics. In total, we identified 558 human proteins in the EV isolates (Supplementary File **1**)  Supplementary Information 1
Genes (488): A1BG A2M ABI3BP ACTA1 ACTB ACTG1 ACTN1 ACTN4 ACTR3 ADAMTS13 ADD1 ADD2 ADIPOQ AFM AGR3 AGT AHSG ALAD ALDH1A1 ALDOA AMBP ANG ANK1 ANPEP ANXA1 ANXA2 ANXA5 APCS APEH APMAP APOA1 APOA2 APOA4 APOA5 APOB APOC1 APOC2 APOC3 APOC4 APOD APOE APOF APOH APOL1 APOM APP AQP1 ARF5 ARHGDIA ARHGDIB ARL6IP5 ARPC1B ARPC3 ARPC4 ARPC5 ATP2A3 ATP5F1A ATP5F1B ATRN AZGP1 B2M BASP1 BCHE BIN2 BLVRB BPGM C16orf54 C1QA C1QB C1QBP C1QC C1R C1S C1orf56 C3 C4A C4B C4BPA C4BPB C5 C6 C7 C8B C8G C9 CA1 CA2 CA4 CALD1 CALM3 CALML5 CALR CALU CAMP CANX CAP1 CAPNS1 CAPZA1 CAPZA2 CAPZB CASP14 CAST CAT CAVIN2 CCDC110 CCDC40 CCS CCT4 CCT6A CCT8 CD226 CD36 CD44 CD47 CD5L CD81 CD84 CD9 CDC42 CDH1 CDH5 CELSR2 CEP290 CFB CFD CFH CFHR4 CFI CFL1 CFP CHMP4A CLEC3B CLIC1 CLTC CLU CNDP1 COL1A1 COL1A2 COL6A1 COL6A2 COL6A3 COLEC11 CORO1A CORO1C COTL1 CP CPN1 CPN2 CRIP2 CRP CRTAC1 CSRP1 CTTN DBH DBN1 DCD DCTN2 DEFA3 DIAPH1 DMTN DNM1L DPP4 DSG1 DSP EEF1B2 EHD1 EHD3 EIF5A ENDOD1 ENO1 EPB41 EPB42 ESYT1 F11 F11R F12 F13A1 F13B F2 F5 F8 FABP5 FBLN1 FCGBP FCGR3A FCN1 FCN2 FCN3 FERMT3 FGA FGB FGG FLNA FLOT1 FLOT2 FN1 G6PD GAPDH GC GDF5 GDI2 GLIPR2 GNAI2 GNAQ GNB1 GNB4 GP1BA GP1BB GP2 GP5 GP6 GP9 GPI GPLD1 GPX1 GSTO1 GSTP1 GYPA GYPC HBA1 HBB HBD HBG2 HEG1 HLA-A HLA-B HLA-C HLA-DRA HLA-DRB1 HMCN1 HP HPR HPRT1 HPSE HPX HRG HSP90AA1 HSP90AB1 HSP90B1 HSPA12B HSPA1B HSPA5 HSPA6 HSPA8 HSPB1 HSPD1 HSPE1 ICAM2 ICAM3 IDH2 IGF2 IGFALS IGL IGLL5 ILK IQGAP2 ITGA2 ITGA2B ITGA6 ITGB1 ITGB2 ITGB3 ITGB6 ITIH1 ITIH2 ITIH4 JCHAIN JUP KCTD12 KLKB1 KNG1 KRT2 LAMA2 LAMB1 LAMC1 LASP1 LBP LCAT LCN1 LCP1 LDHA LDHB LDLR LGALS1 LGALS3BP LGALSL LIMS1 LPA LRG1 LRR1 LST1 LTB4R LTBP1 LTF LUM LYZ MAPRE2 MARCO MASP1 MASP2 MBL2 MME MMRN1 MPO MPP1 MSN MTPN MUC1 MUC2 MUC3B MUC5B MYH14 MYH9 MYL12A MYL6 MYL9 NAP1L1 NEDD8 NHERF1 NHERF2 NID1 NME2 NPEPPS NUCB1 OIT3 OPTN ORM1 ORM2 OSTF1 P4HB PAFAH1B2 PARK7 PARVB PCYOX1 PDCD6IP PDIA3 PDIA6 PDLIM1 PECAM1 PF4 PF4V1 PFN1 PGD PGK1 PGLYRP2 PIGR PIP PIP4K2A PKM PLA2G7 PLEK PLG PLTP PM20D1 PNP PODXL PON1 POSTN PPBP PPIA PPIB PPP1CA PPP2R1A PRDX1 PRDX2 PRDX5 PRDX6 PRG4 PRH1 PROS1 PRR4 PSMA5 PSMA6 PSMA7 PSME2 PTPRC PTPRJ PZP RAB10 RAB14 RAB1B RAB27B RAB7A RAC2 RAP1B RAP2B RBP4 RELN RGCC RHD RPS14 RSU1 S100A7 S100A8 S100A9 SAA1 SAA2 SAA4 SDCBP SELENOP SELPLG SERPINA1 SERPINA10 SERPINA3 SERPINB1 SERPINB3 SERPINC1 SERPIND1 SERPINF1 SERPINF2 SERPING1 SFTPA1 SFTPB SFTPD SH3BGRL SH3BGRL3 SHBG SHH SIGLEC16 SLC25A6 SLC2A1 SLC2A3 SLC4A1 SMR3B SNAP23 SNCA SOD1 SOD2 SPARC SPN SPTA1 SPTB SPTBN2 SPTLC3 SRC SRGN SSC5D STIP1 STOM STX11 SVEP1 TAGLN2 TALDO1 TDRD10 TF TFRC TGFBI THBS4 TLN1 TMOD1 TMOD3 TMSB10 TMSB4X TNC TPI1 TPM1 TPM3 TPM4 TREML1 TTR TUBA1A TUBA4A TUBB TUBB1 TUBB4B TWF2 TXN TYMP UBA1 UBA52 UBE2L3 VASP VCAN VCL VCP VNN1 VTN VWF WAS WDR1 WDR48 YWHAB YWHAE YWHAG YWHAH YWHAQ YWHAZ ZYX

Column: 41598_2021_1334_MOESM1_ESM.xlsx-Filtered_IDs_vs_Vesiclepedia-Vesiclepedia_Top_100
Caption: proteomics. In total, we identified 558 human proteins in the EV isolates (Supplementary File **1**)  Supplementary Information 1
Genes (100): A2M ACLY ACTB ACTN1 ACTN4 AHCY ALB ALDOA ANXA1 ANXA11 ANXA2 ANXA5 ANXA6 ANXA7 ATP1A1 BSG C3 CAP1 CCT2 CCT3 CCT4 CCT6A CCT8 CD63 CD81 CD9 CDC42 CFL1 CLIC1 CLTC EEF1A1 EEF2 EIF4A1 ENO1 EZR FASN FLNA FLOT1 FN1 GAPDH GDI2 GNAI2 GNAS GNB1 GNB2 GPI GSN H4C1 H4C11 H4C12 H4C16 H4C2 H4C4 H4C6 H4C8 H4C9 HSP90AA1 HSP90AB1 HSPA5 HSPA8 IQGAP1 ITGB1 KPNB1 KRT1 KRT10 LDHA LDHB LGALS3BP MSN MYH9 PDCD6IP PFN1 PGK1 PKM PPIA PRDX1 PRDX2 RAB10 RAB5C RAB7A RAC1 RALA RAN RAP1B RHOA SDCBP SLC3A2 TCP1 TFRC TLN1 TPI1 TSG101 TUBB4B UBA1 VCP YWHAB YWHAE YWHAG YWHAQ YWHAZ

Column: 41598_2021_1334_MOESM1_ESM.xlsx-Filtered_IDs_vs_Vesiclepedia-Proteins_found_in_both_datasets_60
Caption: proteomics. In total, we identified 558 human proteins in the EV isolates (Supplementary File **1**)  Supplementary Information 1
Genes (60): A2M ACTB ACTN1 ACTN4 ALDOA ANXA1 ANXA2 ANXA5 C3 CAP1 CCT4 CCT6A CCT8 CD81 CD9 CDC42 CFL1 CLIC1 CLTC ENO1 FLNA FLOT1 FN1 GAPDH GDI2 GNAI2 GNB1 GPI HSP90AA1 HSP90AB1 HSPA5 HSPA8 ITGB1 LDHA LDHB LGALS3BP MSN MYH9 PDCD6IP PFN1 PGK1 PKM PPIA PRDX1 PRDX2 RAB10 RAB7A RAP1B SDCBP TFRC TLN1 TPI1 TUBB4B UBA1 VCP YWHAB YWHAE YWHAG YWHAQ YWHAZ
